Paper: PMC5432281 (part 2 of 2)
Source: Rummagene, which extracts columns of genes from supplementary tables. Genes are given as human symbols even where the study used another organism, and not in the table's order.

Column: oncotarget-08-26591-s004.xlsx-spearman-mRNA_Ensemble_ID
Caption: were targeted by 169 lncRNAs (61 lncRNAs had none targets) (Table 1, Figure 2, **Supplementary Table 3**)
Genes (594): GALNT7 LIF MPZL1 APOC1 CFL2 OGDHL FUT4 AP1G2 DAO C6 ACAT2 MOGAT3 GALNT18 IFT140 BDH1 GHR JPT2 TMEM231 STMN1 CHRD HSPB1 ZSWIM9 MFAP3L CHAD SEMA4F SLC1A2 XYLB NPY4R UGT1A4 PLIN1 CIDEB F2 ELF4 GCAT PRSS22 DCTN2 EME2 MCM4 RTL8B DLG3 SLC51A TM4SF5 ACOX2 NT5DC2 CA5A HMGCL TP53 COL4A5 SLC60A1 PRR7 HSPG2 PRG4 HSD17B13 OLFML2B RBP5 IGSF3 SLC6A6 LEAP2 MYO5C MNX1 FMO3 GLYAT APOC2 HAGHL NFATC4 WDR35 ALDH3B1 CCL20 CYP4F3 ADH1A AZGP1 TPM1 CYTH3 ARHGEF38 MYOM1 SLC27A5 PCDHB14 PFKFB1 GVQW3 SLITRK3 TTLL1 TMPRSS6 ALOX5AP TP53I11 HAO1 EFEMP1 CFHR1 MFAP2 RASL12 KCTD17 ZNF124 DBNDD1 ANKRD13B HMGN4 ABCC10 PKMYT1 HAPLN4 HSD11B1 KLC2 JRKL WNT7B C8B KCNJ8 ESR1 ACAA1 MTTP MST1 DDT C5orf46 DNM1 RAB3B RAD51AP1 RCL1 TMEM125 POU5F1 PIGS CECR2 GPSM1 CYP2C8 ABCA6 ORM1 MAP9 SERPINF2 ARNT2 PERM1 FAM171A2 ARG1 TACC1 BHMT2 TNFAIP6 TGFA FBP1 DKK1 PON3 CDO1 ADHFE1 TSPO SNRPN SFXN5 SCARF2 HPD ST6GAL1 GAMT BICDL1 SERPINC1 SULT2A1 PLAC8 NR1I2 FTCD BBS1 SSBP2 TRIM47 MOGAT2 RIF1 FMO1 ZG16B HAMP AKR1D1 MLLT3 DOCK1 MAP3K1 HSD17B6 OSBPL7 FHOD1 TMT1A MVP RASAL2 ZNF431 GMCL1 MPP3 CYP2J2 CTTNBP2 CLIC1 INAVA WNK2 DNAAF11 EVA1A RPL13A VAT1 CTTNBP2NL FETUB MAP3K21 CYP26A1 IQGAP2 DNAL1 APLP1 ANKRD36 CPS1 PPARA HIP1R SLC2A9 LAPTM4B NEB SLC16A7 PTPN13 DMTN GPX8 CCDC78 ANKMY1 MAN1A1 SRPX2 HCFC1R1 ECHS1 PDGFD LXN SLC22A7 CFAP36 FBXO32 GBP3 RNASE7 PROZ FKBP9 LAMP5 ITGB1 ZNF300 S100A10 GATM SH3YL1 VN1R1 ITIH1 COL15A1 SLC10A1 NDRG3 PCDHGA4 GFRA1 YJEFN3 ENAH SLC22A10 GTPBP2 PAM CEP131 APOA1 CYP4A22 ABCG5 TPRG1 ITGBL1 PLEKHN1 ALAS1 GADD45G ACSM2B TAT F2R CTXN1 PHLDB1 ARHGEF17 DTL ZNF385B RPGRIP1L BAAT ALDOB A1BG CNDP1 PLG TRIM16 PRKX CDS1 CYP1A2 XPR1 PRRT2 COX6A2 TNFRSF25 AP1S3 HYAL1 CLEC4M SARDH NRSN2 ADRA1B PCK1 AQP9 PON1 GREM2 MSMO1 CARD11 TM6SF2 SLC7A11 TMEM220 ANGPTL8 RASSF3 DCXR PTGFRN SLC9A1 BHMT MBL2 CA12 RABL2A PROS1 DPEP1 SACK1B SLC13A5 ZNF827 SLC2A1 SEZ6L2 NAT2 RNASEH2A FZD6 BACE2 P4HA2 NSUN6 PSAT1 PIERCE2 CXCL6 CBX1 PLEKHG5 EPHA6 LIMCH1 CYP4F2 CFHR5 CYP3A43 TOP6BL TMEM237 SCRN1 KCNN2 HEYL AFM FITM1 BBC3 LAMA3 NEO1 CHMP3 CRHBP CARMIL1 ACSM5 SLCO1B3 TMEM82 FXYD5 LILRB5 AKR1C4 SLC39A10 NAP1L1 CLDN4 KCNF1 FOXO6 PLLP GPC2 RAP1GAP TLCD3A AGBL3 CALB2 PPP2R3A RERG EML2 CRYL1 MYO1D BMPER CTSK IGBP1 RGN FCN3 ACSS3 APOH ENHO GPT2 SORD EPN3 CIP2A SLFN13 SLC22A1 DNM3 SCARB1 TMEM200A MTPN KIF23 REEP6 MAPK10 ABCG8 SLCO1B1 TM4SF4 HYDIN GC ALDH6A1 TF CPN1 PKDCC ACLY PRSS16 PTK7 PCDHGC5 RCN2 SLCO2B1 MNS1 ZNF611 CERCAM FANCI LPA CAT CROCC2 UBE2S IGFBP6 GLT1D1 ASPDH C3 THBS3 ANTXR1 AFP COL22A1 ATP1A1 C6orf141 HSPB8 APOC3 ZNF135 AP2B1 PLCB3 MECOM DCTPP1 HLF LCAT SEMA3C ECHDC3 FBN1 SKAP2 YBX3 GPRIN2 MST1R HDAC7 GBP7 DZIP1 CDK1 TPGS2 SLC22A9 C2 CRMP1 SYCE1L ZDHHC1 CES1 ZNF33B TRIM45 RMI2 KCTD10 KLKB1 FGFR1 DNASE1L3 CENPF KIAA0753 CDH24 ATP1B1 EVA1B PRRG2 FCHSD1 CC2D2A KNTC1 CNTFR ITGAV MICALL2 AKR7A3 ENPP7 ADH1C TUBB3 SMOC1 UGT2B10 PDP1 EHHADH USH1C PRR12 TPM2 LYVE1 PGLYRP2 TREM2 CMTM1 ASPA IRAK1 GPD1 SHBG ETNPPL ACSM2A G6PD TCF3 ARHGEF18 MAP3K12 NR1I3 MARVELD1 DNAH14 APOE SCD5 STK39 TEX9 MAML2 TUBA1B FAH FAM151A PPP1R14A TMEM51 VANGL2 UBE2C CPB2 AP3M2 SLC25A6 TPPP2 CYP8B1 IRAG1 SEC14L2 CRYAA TNFRSF21 CCDC30 GLYCTK MFNG CFAP57 PPP2R1B OTC KRABD3 F10 VEPH1 ACAT1 CDH23 SLC38A4 SLC29A2 STK32C PTTG1 MAGED4B KMO SLC25A20 CRIM1 QPRT APOM CYP3A4 MASP2 TMC4 MDFI CRLF1 LTBP2 SPOCD1 PDLIM7 DKK3 HGFAC ADCY1 PIGC ASAP2 LRRC56 TCEA3 CYP2A13 NES ABCC9 ZNF496 COL16A1 RFWD3 PLA2G12B PRKCA IFT81 PNMA1 SLC6A8 ARID3C TBX2 OVOL2 SLC38A3 ADAM9 DRAM1 C4BPB DGAT2 PDZK1IP1 SLC6A12 ZNF468 SPINDOC BCL9L PIMREG PLVAP ABCB4 ENPEP SELENBP1 NEU4 RHOC B3GALT4 S100A11 TTPA SOX9 PACS1 RASSF8 CDH11 AGMO ANGPTL3 UPK3B METTL9 UXS1 LDHD ARK2C LIPC MGP MMP2 SAA4 PCDHGA6 SNX12 E2F1 MBOAT2 TRIM55 ARPC1B GPSM2 DUSP12 CYP2D6 CD59 FOLH1 NHERF2 PCLO TRIP13 UPB1 GABBR1 PCK2

Column: oncotarget-08-26591-s004.xlsx-spearman-mRNA_Gene_Symbol
Caption: were targeted by 169 lncRNAs (61 lncRNAs had none targets) (Table 1, Figure 2, **Supplementary Table 3**)
Genes (592): HAMP ARHGEF17 CTSK FTCD DOCK1 CYP2A13 ZDHHC1 SNRPN SRPX2 CYP8B1 ABCC9 IGFBP6 ACAA1 PHLDB1 MST1 HSD17B6 PLCB3 SOX9 ETNPPL BBC3 CDH11 CA5A COX6A2 PRR12 PNMA1 SERPINC1 SLC38A4 FANCI ITGAV DTL TPRG1 DCTPP1 COL4A5 ZNF431 SLC51A SH3YL1 ZNF300 TRIM47 LEAP2 CFAP57 ALDH3B1 TMPRSS6 GPRIN2 CC2D2A CHMP3 CDS1 ANKMY1 SYCE1L CYP3A4 C4BPB SARDH LAMP5 PLG C6 SLC22A1 BDH1 CRIM1 APOM TP53 PCK1 SAA4 ADH1C CYP3A43 DCXR MDFI A1BG GLT1D1 MGP SLCO1B1 MFAP2 ADAM9 DBNDD1 SSBP2 AP3M2 AFP CRLF1 MAP3K21 MNX1 EPN3 CMTM1 ARHGEF18 REEP6 TF NR1I3 MNS1 SORD RABL2A AFM CDH24 CLDN4 PTPN13 MPZL1 ASPA PPP1R14A PTTG1 ALDH6A1 CES1 SLC6A6 COL22A1 PGLYRP2 CIDEB IFT140 ITGB1 METTL9 GREM2 PIERCE2 GABBR1 SLC16A7 CCDC78 PRR7 DZIP1 AP1S3 SLC2A1 TM4SF5 ZNF611 GALNT18 YBX3 RCN2 MYO1D S100A11 DDT ANGPTL3 DNAAF11 CYP4F2 TAT PKDCC FCHSD1 PON3 ALOX5AP PDLIM7 EML2 AKR1C4 BBS1 ARK2C ITIH1 MECOM TMEM237 MFNG HSD11B1 HAGHL APOA1 NT5DC2 NFATC4 PSAT1 HCFC1R1 TOP6BL GAMT KIF23 PDGFD FXYD5 TPPP2 PCLO ENPP7 LIMCH1 OGDHL STK39 FCN3 PCDHGA6 AQP9 C5orf46 LPA OTC RASL12 CYP1A2 UGT2B10 PPARA APOE CXCL6 ABCB4 C2orf81 CRMP1 MSMO1 FAH SLC29A2 RAD51AP1 TPM1 SLC7A11 CDH23 ZNF135 CECR2 ZNF496 OLFML2B LIF DKK1 RHOC TCEA3 PRRG2 C2 RAP1GAP TMEM125 BHMT2 ST6GAL1 APOC2 RBP5 ECHS1 TTLL1 KCNJ8 MAP9 EPHA6 DUSP12 UPB1 HMGN4 FBN1 NAT2 FITM1 ARNT2 CYP4A22 HPD PDP1 PERM1 HSPB8 ABCA6 ZSWIM9 TMEM82 SLC22A10 APOC1 DNAH14 TREM2 IQGAP2 RAB3B CRYAA TMEM220 HMGCL SLC1A2 RASSF8 ADHFE1 BMPER ENPEP SKAP2 PTGFRN MYOM1 MAP3K12 TLCD3A PLEKHN1 C3 CFHR1 CYTH3 ATP1B1 AZGP1 SNX12 FKBP9 CAT AGMO CALB2 DNM1 SULT2A1 NRSN2 PPP2R1B ACSM2B NES CTTNBP2 MICALL2 DKK3 TRIM45 MBOAT2 ARG1 LIPC POU5F1 SLC10A1 RMI2 DGAT2 MVP SEMA4F F10 SERPINF2 GATM NAP1L1 KRABD3 RCL1 ADRA1B MFAP3L UXS1 PKMYT1 TRIM16 PDZK1IP1 MCM4 ANKRD36 IRAK1 ECHDC3 XPR1 AKR1D1 FOLH1 DMTN HSPG2 ZNF385B AGBL3 ACAT1 ESR1 RTL8B CDK1 NPY4R XYLB PROS1 NDRG3 TEX9 CBX1 TPM2 MTPN TM6SF2 SACK1B KCNF1 CLEC4M CYP2D6 PLEKHG5 SLC6A12 TP53I11 TMEM200A APOH ITGBL1 PAM PCDHGC5 KLKB1 PIMREG DAO LILRB5 PROZ IRAG1 CTXN1 DCTN2 RNASEH2A PIGC UGT1A4 CLIC1 RPL13A BICDL1 UBE2C FZD6 LXN C6orf141 CDO1 PLA2G12B P4HA2 NEU4 UPK3B EHHADH ENHO FETUB CYP4F3 QPRT THBS3 CHRD GMCL1 VAT1 DLG3 ANKRD13B ADH1A TSPO PLVAP GBP3 UBE2S SPINDOC TNFRSF21 IGSF3 DPEP1 BHMT HIP1R GLYCTK PLLP CPB2 EME2 TPGS2 RASSF3 CIP2A TMT1A RGN PRRT2 GPT2 CFHR5 SLFN13 HSD17B13 ANGPTL8 RFWD3 SLC39A10 ASPDH CD59 IGBP1 VEPH1 KMO ARHGEF38 JRKL TMEM231 GBP7 MST1R PLIN1 RERG S100A10 TM4SF4 STK32C PCDHGA4 ACSM2A AKR7A3 GTPBP2 ANTXR1 MAN1A1 SLCO1B3 RNASE7 HSPB1 DNASE1L3 GPSM1 KCTD17 USH1C COL16A1 HAPLN4 FHOD1 KIAA0753 FMO3 CA12 SCRN1 HYDIN SHBG LAPTM4B MAGED4B GHR SLC27A5 FAM171A2 ABCC10 HDAC7 WDR35 PRKX ATP1A1 SLC25A6 MTTP NEO1 PIGS CYP2C8 GFRA1 APOC3 MAP3K1 NR1I2 C8B LYVE1 GPSM2 SPOCD1 HLF MOGAT3 SLC6A8 SELENBP1 OSBPL7 SFXN5 ALDOB PRKCA SLC22A7 FBP1 PCDHB14 RIF1 SLC22A9 LCAT KCNN2 CARD11 CPN1 YJEFN3 DRAM1 TRIP13 CRYL1 ALAS1 WNT7B CNDP1 CARMIL1 KNTC1 CEP131 CRHBP ACLY PLAC8 HAO1 RASAL2 SEZ6L2 TCF3 MOGAT2 EVA1A PCK2 MASP2 DNAL1 ZNF33B GPD1 MAML2 ASAP2 ABCG8 G6PD CFL2 MLLT3 FMO1 LDHD PFKFB1 HGFAC TUBB3 ACSS3 RPGRIP1L TUBA1B DNM3 TNFRSF25 CHAD ORM1 GPC2 PRSS22 ABCG5 FUT4 SCARF2 SLC60A1 CCDC30 TRIM55 MPP3 ZG16B F2R APLP1 SLC25A20 WNK2 AP1G2 ELF4 NSUN6 SCD5 INAVA GLYAT EVA1B PON1 E2F1 TMC4 TTPA ENAH SMOC1 BACE2 CERCAM SLITRK3 BCL9L ZNF124 TMEM51 SLCO2B1 LRRC56 PACS1 KLC2 SLC13A5 CTTNBP2NL CENPF KCTD10 LAMA3 ACOX2 FBXO32 LTBP2 NEB IFT81 GPX8 HEYL PRG4 CNTFR BAAT OVOL2 ACAT2 PPP2R3A MBL2 ZNF827 SEC14L2 MYO5C ARPC1B TBX2 CYP26A1 NHERF2 STMN1 GC CYP2J2 VN1R1 TNFAIP6 ZNF468 MARVELD1 TGFA SLC2A9 ADCY1 VANGL2 PTK7 PRSS16 GADD45G FGFR1 TACC1 CFAP36 ARID3C GCAT SEMA3C MMP2 FOXO6 GALNT7 CPS1 SLC38A3 SCARB1 HYAL1 B3GALT4 FAM151A COL15A1 ACSM5 F2 SLC9A1 MAPK10 AP2B1 EFEMP1 CCL20
